Source: Rummagene, which extracts columns of genes from supplementary tables. Genes are given as human symbols even where the study used another organism, and not in the table's order.

Genes (14): DNAAF10 ODAD2 DNAAF11 DNAI3 ODAD1 DNAAF8 DYNLT2B DNAAF9 DNAI4 DYNLT2 DYNLT3 ODAD3 PIH1D2 ODAD4
Column: JCB_202109014.nxml--Aliases_previously_approved_symbols_in_bold
Caption: dynein complex subunits, ODA-DC subunits, and axonemal dynein assembly factors in the human genome (**Table 2**)  Summary table of nomenclature updates reported hereDYNLT2ODAD1ODAD2ODAD3ODAD4DNAI3DNAI4DNAI7DYNLT2BCytoplasmic dynein 2 complexDYNC2I1DYNC2I2DYNLT3DNAAF8DNAAF9DNAAF10DNAAF11LRRC56SPAG1PIH1D1PIH1D2CFAP298CCDC103DAW1

Genes (9): DYNLT2B DYNLRB2 DNAH10 DNAI7 DYNLT3 DNAH2 DYNLL1 DYNLRB1 DYNLL2
Column: JCB_202109014_TableS5.docx-0-Symbol
Caption: The ODAs (Table S3 and Fig. 2 a) and IDAs (Table S4 and **Table S5**)  shows axonemal IDA I1/f subunits  Click here for additional data file

Genes (20): DNAI2 DNAL1 DYNLRB2 ODAD1 DYNLRB1 DNAL4 DNAH17 DNAH5 ODAD4 DYNLT2 CLXN DYNLT1 DNAH11 DNAH9 DNAH8 ODAD2 ODAD3 DYNLL1 DYNLL2 DNAI1
Column: JCB_202109014_TableS3.docx-0-Symbol
Caption: The ODAs (**Table S3**)  shows axonemal ODA subunits  Click here for additional data file

Genes (11): DYNC2I2 DYNLL2 DYNLT1 DYNC2LI1 DYNC2H1 DYNLRB2 DYNLT2B DYNC2I1 DYNLL1 DYNLT3 DYNLRB1
Column: JCB_202109014_TableS2.docx-0-Symbol
Caption: known as the intraflagellar transport [IFT] dynein or cytoplasmic dynein 1b in Chlamydomonas reinhardtii; **Table S2**  shows cytoplasmic dynein 2 subunits  Click here for additional data file

Genes (19): CFAP300 DNAAF10 DAW1 DNAAF3 LRRC56 DNAAF4 DNAAF6 DNAAF19 CFAP298 DNAAF1 PIH1D2 DNAAF8 DNAAF9 SPAG1 ZMYND10 DNAAF5 DNAAF2 PIH1D1 DNAAF11
Column: JCB_202109014_TableS6.docx-0-Symbol
Caption: reporting in this publication as newly updated DNAAFs (see their symbols in bold in **Table S6**)  shows axonemal dynein assembly factors (DNAAFs)  Click here for additional data file

Genes (13): DNAH3 DNAH14 DNAH6 DNAH1 CETN3 ACTA1 CETN2 TTC29 DNALI1 DNAH7 DNAH12 ZMYND12 CETN1
Column: JCB_202109014_TableS4.docx-0-Symbol
Caption: The ODAs (Table S3 and Fig. 2 a) and IDAs (**Table S4**)  shows monomeric dynein heavy chains and their accessory subunits  Click here for additional data file

Genes (7): DYNLL2 DYNLRB1 DYNLT1 DYNLT3 DYNC1LI1 DYNLL1 DYNLRB2
Column: JCB_202109014_TableS1.docx-0-Symbol
Caption: The cytoplasmic dynein 1 complex (**Table S1**)  shows cytoplasmic dynein 1 subunits  Click here for additional data file

Paper: PMC8754002
